Paper: PMC7763028
Gene lists read by software from the paper's tables and supplementary files (Rummagene). Names were converted to human gene symbols, whatever the organism studied; row order is not kept.

Column: ijms-21-09353.nxml--Family_ID
Caption: patients (nine females, nine males) from 15 unrelated families were examined in this study (**Table 1**)  Clinical findingsF1IF2F3F4F5VF6F7IIF8F9F10IVF11F12F13IIIF14F15
Genes (11): ATP5PF, F10, F11, F12, F2, F3, F5, F7, F8, F9, ST6GALNAC4
